Gene lists read by software from the paper's tables and supplementary files (Rummagene). Names were converted to human gene symbols, whatever the organism studied; row order is not kept.

Genes (19): PDGFRA, BRCA1, SRC, MAP3K1, FANCE, IDH2, TSC2, CIC, FLT3, ERBB3, NFKBIA, KDR, GPC3, ARID2, DDR2, CD79A, MSH6, PTCH1, SETD2
Column: IJU5-4-216-s002.xlsx-Sheet1-ABL1
Caption: prostate specimen by applying certain algorithms and the list of 160 genes examined (Appendix **S1**)  Table S1. 160 genes examined in the PleSSision‐Rapid test  Click here for additional data file

Genes (19): IKZF1, NOTCH1, CREBBP, SF3B1, FUBP1, CD79B, STK11, PHF6, BRCA2, TSHR, MTOR, FAS, ASXL1, KIT, DICER1, ERBB4, PTEN, MAP4K3, GRIN2A
Column: IJU5-4-216-s002.xlsx-Sheet1-AKT1
Caption: prostate specimen by applying certain algorithms and the list of 160 genes examined (Appendix **S1**)  Table S1. 160 genes examined in the PleSSision‐Rapid test  Click here for additional data file

Genes (19): MUTYH, BRIP1, CRLF2, PIK3CA, H3-3A, IL6ST, PTPN11, DNMT3A, SUFU, GATA1, MDM2, U2AF1, ATM, FBXO11, NOTCH2, CDC73, KLF6, SLC7A8, ERCC5
Column: IJU5-4-216-s002.xlsx-Sheet1-AKT2
Caption: prostate specimen by applying certain algorithms and the list of 160 genes examined (Appendix **S1**)  Table S1. 160 genes examined in the PleSSision‐Rapid test  Click here for additional data file

Genes (19): VHL, ECT2L, SMAD4, CDH1, KMT2D, MYC, NPM1, ESR1, FBXW7, PIK3R1, RAC1, CSF1R, TERT, MED12, ATRX, BTK, H3C2, GATA2, IL7R
Column: IJU5-4-216-s002.xlsx-Sheet1-ALK
Caption: prostate specimen by applying certain algorithms and the list of 160 genes examined (Appendix **S1**)  Table S1. 160 genes examined in the PleSSision‐Rapid test  Click here for additional data file

Genes (19): KRAS, EGFR, RB1, BUB1B, BAP1, NRAS, MYD88, CDK12, PMS2, JAK1, GATA3, FGFR2, SMARCA4, EZH2, TNFAIP3, MEN1, WT1, HNF1A, CTNNB1
Column: IJU5-4-216-s002.xlsx-Sheet1-AMER1
Caption: prostate specimen by applying certain algorithms and the list of 160 genes examined (Appendix **S1**)  Table S1. 160 genes examined in the PleSSision‐Rapid test  Click here for additional data file

Genes (19): PPP2R1A, JAK2, HRAS, PALB2, GNA11, CYLD, CDK4, MAP2K1, RET, TNFRSF14, CARD11, NF1, FGFR3, TENT5C, MET, XPC, SMARCB1, BCL6, EP300
Column: IJU5-4-216-s002.xlsx-Sheet1-APC
Caption: prostate specimen by applying certain algorithms and the list of 160 genes examined (Appendix **S1**)  Table S1. 160 genes examined in the PleSSision‐Rapid test  Click here for additional data file

Genes (19): MAP2K2, GNAQ, TP53, ROS1, FANCA, CBL, PAX5, FH, JAK3, DAXX, MLH1, ZNF2, PRDM1, CDKN2A, HSPH1, NF2, SMO, BCOR, EPCAM
Column: IJU5-4-216-s002.xlsx-Sheet1-AR
Caption: prostate specimen by applying certain algorithms and the list of 160 genes examined (Appendix **S1**)  Table S1. 160 genes examined in the PleSSision‐Rapid test  Click here for additional data file

Genes (19): IDH1, PBRM1, KDM6A, TSC1, MSH2, ZRSR2, ERBB2, PRKAR1A, FANCD2, CBLB, MAP2K4, SPOP, GNAS, SDHB, DDB2, CHEK2, FLCN, BRAF, NFE2L2
Column: IJU5-4-216-s002.xlsx-Sheet1-ARID1A
Caption: prostate specimen by applying certain algorithms and the list of 160 genes examined (Appendix **S1**)  Table S1. 160 genes examined in the PleSSision‐Rapid test  Click here for additional data file

Paper: PMC8255288
